Paper: PMC4237593
Source: Rummagene, which extracts columns of genes from supplementary tables. Genes are given as human symbols even where the study used another organism, and not in the table's order.

Column: NIHMS452185-supplement-2.xls-SupplementaryData1-1268_genes-Genes
Caption: of gene expression microarray data using our dataset and four others from the literature (**Supplementary Table S1**)
Genes (1211): SULT2B1, ITM2A, RBBP4, XRN2, BAK1, DDX39A, SPINK2, TSEN34, FN3K, CD177, MUC3A, RPA2, DHX35, SLC16A7, E2F8, NEUROD2, DHX9, FN3KRP, ACOT9, PTPN6, ADAMTS5, OR1A1, SSRP1, TECTA, CLEC10A, CXCL10, TIPRL, SSX2IP, TOP2A, ROR1, SNRNP25, M6PR, CNTNAP1, AR, COL9A1, RPA3, ZNF135, UBE2L6, CFHR1, SLC5A1, DNAJC2, ICMT, CX3CR1, TMPRSS3, TUT4, TUBA1B, SLC16A9, CENPA, IL22, HSPA13, PFDN2, MADCAM1, TBP, PRPS2, EFCAB11, SPC25, SLC25A44, SLC5A5, NUDT1, PHF19, APP, NIPAL2, NUP85, VCPKMT, RRM2, TOR3A, VAT1, NOMO3, CXCL12, TEAD4, SNRPA, PCDHGA1, TST, GPN3, KIR2DS5, POLR3B, CENPU, RHOB, CDCA8, SOX4, GRM6, SFTPC, SYCP2, NCAPG, ZNF148, ANO10, SLIT2, FN1, ZBTB1, MPRIP, CDCA3, ZC4H2, YEATS4, MEST, NOL8, EREG, NAIP, ILRUN, BTN2A2, CD244, CDKN3, ICE1, APMAP, HOPX, IFI6, NDC80, ZSCAN18, PSMB2, LRP8, TMEM268, MAB21L4, LENEP, DNAJB11, EFNA1, TBC1D7, TTC39A, UBFD1, RBP3, GMNN, ODR4, FANCL, TMEM115, A4GNT, GNAT1, SEC14L5, FOXM1, TGM3, CKS2, TRMT5, GSK3B, KLK13, ABCA8, ADRA2A, SNX10, SHC3, PRIM1, RNF39, C1orf216, TTF1, PLG, HAUS5, POGLUT1, DEK, BUB1, MEOX1, NME5, GRIN2B, NOL9, TRIO, MSH6, KLF4, OPCML, BBOX1, MAP4, LIG1, MARCHF6, CFD, GTF2E1, CHTF18, KCNIP1, EIF3B, RPS13, NUDT4, HMGB1, RFWD3, WNT16, PLOD2, H1-2, B4GALT4, ITGB5, TRMT2A, FAF2, PTH, CSRNP3, RECQL4, BCHE, CDH3, USP2, HNRNPA1, DYRK2, FAM120A, TXK, ARL6IP1, TRIP13, AVPR1A, FOXD1, EMC9, GEMIN6, LATS2, KPNA1, AK5, UPK1A, IFI44, LILRA6, SYNE2, ZNF419, COMMD4, CMC2, ZMAT4, GNPDA1, ZNF675, THSD4, STIM1, TPR, CIT, MAGOH, CDH22, DPP6, ABCA6, KIF18A, DOK4, PGAP3, TMEM97, SMC6, SLC38A1, ASCL3, DNASE1, CRNN, RECQL, CAND1, CFAP74, HEATR1, CDC25B, CDCA4, CTSZ, EMCN, FANCE, FMO2, HHLA1, RIOX1, XRCC1, AP2M1, CNPY3, AURKC, GNB1, PLAU, DAZAP1, GSTA1, PDGFD, DBF4, FCER1A, AKT2, RPL39L, ESRRG, DRC9, SKA1, SPAG6, KIF22, NSUN5, TP53AIP1, GABBR2, ARC, KIF18B, SPRR3, ADCY2, RNF4, ITPR2, HNF4A, CLDN8, MBD4, ZNF273, KRT13, ST8SIA2, MCM10, UBXN7, MAPK10, CGNL1, EDA2R, CASP7, KDM1A, ALOX12, F10, GRIN2A, SIVA1, CYP3A43, NEK2, CUL2, XPR1, TMPO, LASP1, YEATS2, HOMEZ, CRB1, KLHL24, ABCC5, CDT1, COLGALT2, KLHL41, SCEL, FEN1, ZC3H14, ACYP1, NAA40, NCAPD2, MMP12, FAM107A, CCDC7, NFKBIE, RASIP1, PIK3C2G, PRDM15, RPS27A, PRKCE, SLC52A2, RNASEH2B, DKK2, LAP3, SYNGR1, WASF1, PTP4A2, UGGT1, GLRX2, KCND3, ITGBL1, COL21A1, BST2, TARS1, DACH1, KLF8, NOMO2, PSMA7, CD163, PSMG1, CRISP3, MRGBP, RNF123, GJC2, BORA, SPRY1, KSR1, CEP135, ZBTB7C, RPS6KB2, TNS1, TNXB, POLD1, C17orf75, SLURP1, LRRC20, TBC1D31, NUP107, KLHL7, GSTM5, SYN3, ABI3BP, NAA10, MED20, SMC5, MTNR1A, CNTRL, MORC4, EFHC2, MUC8, ECM2, CD207, TTC21B, TAF2, RBCK1, CRYBG2, PAK2, SMYD3, MITD1, CDC6, FOSB, UCP1, PCNA, PEG3, KARS1, MTHFD2, PDK1, C2orf68, HOXC9, PTGER4, TFAM, NSL1, ADAMTS20, IWS1, AGT, LSAMP, PTTG1, HDAC1, SNRNP70, SOAT1, AFF2, SASH1, HMCES, SELP, RAD54L, CYP2C19, CEMIP2, SPRR1A, EXOSC3, APOL6, PSMB4, BRAP, DDN, MED14, LMNB1, AFDN, CDK5RAP1, ZNF835, PRSS2, DSCAM, MYO1A, RAD51AP1, NSUN3, INHBA, CCR4, AUP1, CRHR2, TCAF1, TGFBI, NOS1, PHYHIP, AQP1, ID4, NASP, CHAF1B, SPART, RASSF4, CDA, SLC17A1, GFRA2, JPH3, HOMER1, A1CF, ZNF426, NTRK3, ADAM33, HSPA14, ATP4A, CACYBP, CHRNB3, HARS2, CEP83, CHD1L, TARS2, SLC27A6, SCHIP1, ADRA2B, S100PBP, RPAP3, FARP2, CFB, TRPS1, VPS11, TBX3, CAMK2A, UBE2C, HNRNPK, CYP2A7, ANXA9, BCAR3, CDC20, CD1C, RPUSD2, RBM15, ENTPD4, VRK1, DCLRE1C, EDN3, MET, OCA2, DDIT4, CRYAB, SPP1, PCDHGA3, TWF1, MAD2L1, ISG20L2, GOLGA2, CXCR2, H2AZ2, ANAPC5, SCO2, CYP27B1, EFHD2, RNASEH2A, ZNF45, SMC1A, MCM2, SNRPB, SLC45A2, KIF4A, BAIAP2, TK1, TOM1, QTRT2, MUC1, ISG15, NDRG2, BRD9, PVR, FMR1, CHEK1, NCF2, DDX11, STAT1, BTN3A2, NAAA, RAB15, FANCA, ACVRL1, RADX, DDX60, KCNS3, SUFU, ETV2, CACNA2D3, AGRN, ISG20, TOPBP1, NAA50, DUS4L, RFC1, NLK, ZNF277, IFNA7, TYMS, PGC, PDIA6, SLC25A14, MCHR1, PPP1R3C, GDPD3, MAL, PACSIN2, AUNIP, ATG12, DCLRE1A, PTK6, WDR33, TMPRSS15, DTYMK, TNNT1, NTF3, BTBD9, GCG, TMEM184B, EPCAM, PPM1B, CYP24A1, CALML3, MRPS11, NUP155, HMGB2, EMC1, KIAA1614, COL23A1, KRR1, CPA2, ELF4, H2BC12, PIWIL2, CDAN1, FBXO5, MGA, MAGEC2, SCPEP1, ANP32E, FKBP8, PAFAH1B3, PARP12, MORC2, TRMT112, SCN7A, FAXDC2, PABPN1, MYL10, CALU, MAOB, MELK, NFATC4, XYLT1, RPS25, DNAJC22, GYG1, SLC25A28, UBN1, DKC1, AMBP, PAK5, C1orf174, MAP1LC3B2, ATP6V1C1, ARPP19, CASP8AP2, STOM, ZKSCAN8, SIX1, AGXT, NCAPG2, SCUBE2, PTGER3, ALG3, EEIG1, PHIP, CXCL13, UPF3B, FGFR2, LSM4, WDHD1, TNNT3, OR1E2, MTFR1, ACOX2, PSMC4, POLE2, HJURP, AHNAK, MAGI1, U2SURP, MRS2, FCHSD2, PHTF2, AMELX, XPNPEP1, ERH, BCL7B, ADAR, FSCN3, TPX2, MYL7, GRIK5, TOLLIP, SLC16A1, ZNF93, ZNF875, ADAM10, LRRC40, PVALB, IRF1, PSG2, RNF150, CDK5RAP2, AGPS, NOL11, TIPIN, IFI44L, ANK2, PLA2G7, LMF1, KRT1, DSN1, KPNA2, TSNAX, SMPD4, CEP70, MC5R, EIF2AK2, PLPP2, UBR7, KRT83, CA10, MCM6, MCM7, IRF9, STRIP2, KLHL18, XAF1, UBE2D4, KIF11, ORC6, GINS1, LGALS8, ERCC6L, ATAD5, HMMR, HNRNPA2B1, NTAQ1, RGS11, EPB42, CAMKV, RUBCN, SPACA9, CAPRIN2, LRRC8B, RUNX3, GYS2, SEMA4A, WRAP73, SEPHS1, MGLL, NUP210, MAPRE2, BTRC, CDKN2A, RNF114, FXR1, PRL, PRC1, UBAP2L, AP3M2, GDF5, KRT19, CKLF, PIP4K2C, TNRC6C, AOX1, ZNF24, EFNA3, BRD2, ECHDC3, GRIA3, ABHD17A, ZWINT, LSG1, CCDC134, DDOST, FGF7, CDHR1, GPX3, APOA2, NAV3, ERP29, ACSS3, MMD, VMP1, TAF11, NRP2, PIMREG, CNOT10, SDC4, KCNE2, ARHGAP1, DEPTOR, ADAM28, COA7, LAPTM4B, OR1F1, AIM2, GULP1, ECT2, KRT17, KRT76, SHCBP1, PKNOX2, NAV2, RHAG, DCPH1, DHFR, ARHGAP21, ANKLE2, PSMD2, LGALSL, CYP2A6, ANGEL2, OSBPL11, SF3B3, TENT4A, LAMC2, RRM2B, G6PC1, DEPP1, CNPY2, TSPAN15, PDIA5, ADAM20, EGLN3, APOBEC3B, RNASEH1, BRAT1, CCNB1, ASPM, DCAF12, PRIM2, NR0B1, LDB3, DNAI4, SETDB1, ENTREP1, AKIRIN1, CIB1, ACKR3, CELF1, APOBEC2, GPSM1, MT4, ACP3, PSG5, COL10A1, ARHGAP11A, RBL1, PAQR4, FOXP1, CDC25C, RFC4, CDX2, KIF20A, SLC23A2, TBC1D30, SLC5A3, CDKN2C, H3C10, KPNB1, ZBTB22, DCLK1, PSPC1, OAS1, LONP1, RAX, ALOX12B, ALDH3B2, ARHGEF26, TIMM21, TNFSF8, UBE2Z, ZSWIM8, SLC39A7, ANKRD10, RRS1, NBN, DLX2, ARRDC1, RMI1, MYOZ3, HOMER3, C3orf52, ELOVL5, FIRRM, DNMT3B, SLC20A1, TEX10, PFDN6, KDM6B, RPS6KA1, EXO1, CENPM, SPARCL1, CKS1B, CSPP1, SOSTDC1, TNFRSF19, FAM111A, TAP1, FNDC3B, NUCKS1, MIS18BP1, SPINT3, KRT8, RPL27A, RSAD2, CCNE1, PRSS3, UTRN, HSPBAP1, PAMR1, SCYL3, SLC24A2, DLGAP1, PARPBP, CHAF1A, DROSHA, NOSIP, B9D1, EZH2, HNRNPR, MSH2, SLC6A1, DNAJC9, ZNF248, MCM3, SLC15A1, FLG, C11orf16, SLIT3, KCTD15, OTUD3, SYNM, RPA1, EXOSC9, EGR3, AZU1, STIL, VN1R1, SPAG16, PML, NDST2, DUSP12, PIK3R5, TMEM248, HPGD, MOCOS, TRAPPC2, ALG1, POLR2H, CTPS1, SCAF11, GFRA3, ITGB3BP, FAM124B, RAD54B, ANGPTL1, PLEKHG4, NDN, SLC35G2, TTK, SNRPA1, ZNF687, NPY1R, GJA5, ITIH5, DGKB, OPN1SW, CDC45, LMNB2, CELA3B, PDLIM2, NCAPH, TRAPPC10, MTHFD1, MIS18A, ATAD2, OLFM2, ROBO4, PRSS1, KLK3, MARCKSL1, MNAT1, SNX19, SPRYD3, NBEAL2, LAS1L, MMP1, UBE2Q1, PSMB10, FRMD4B, HMGB3, OAZ1, SCNN1B, DDX23, SULT1A3, POLE, BUB3, UMPS, SPINK5, MYO18A, RFC5, EMP1, RAI2, DUSP1, ZWILCH, U2AF1, HPSE2, TGIF1, PSRC1, DLGAP5, GCKR, SGSM3, RRM1, APOD, NEBL, IFT25, TMEM106C, RRP1B, SLC25A17, TM7SF2, PACRG, OR3A3, STAG1, RAD51C, ESR1, CTRB1, MAML1, LAMP3, GMPS, SOD2, CEP72, ACVR2A, HELLS, MLF1, GZMB, HNRNPU, CNR2, MMP23B, SEPHS2, HSPB8, RAD21, GNL2, SPEN, MAF, USP18, LRP1B, SLC36A1, CASK, PENK, SERPINC1, FHL1, PAX1, EIF4EBP1, PARP2, PUS1, MEIS2, WARS1, CENPF, DNM3, IHH, CCR9, SLC38A4, SFMBT1, URB2, ZNF253, SMC3, E2F3, SEPTIN5, PSMD4, APOBEC3G, SAT1, HERC5, RFC2, PHF21A, DEFA4, GUCA1A, INKA2, RSRC1, GALK1, RACGAP1, HPRT1, KNOP1, MCM4, LRRC8D, TRAF3, HMGN2, GTSE1, CYP2C9, ATP1A1, KRT7, COX17, MCM5, PDE4C, TMEM185B, CYBC1, BRIX1, PRMT6, APOL2, PDP1, ARHGDIG, PPT1, CCNA2, SMC4, TRIM45, CA7, MSH5, FZD1, RRAS2, SPAG5, ZNF816, DLL1, APOO, KCNAB1, RAE1, NDP, OTC, SLC10A2, UBE2T, SMARCD3, SH3BGRL, ARID5B, GRID2, GINS2, ZNF43, SMPD1, SUPT7L, ZNF134, IL15RA, DCN, SENP5, EMC8, TAPBP, RBP1, RPN1, HIPK2, PAQR5, SPAG11B, OIP5, TAF1A, KCNJ3, NECAP2, COA1, HACD3, KIF15, PPT2, FOXN1, BMP6, TMEM8B, RYR1, RFX5, KRT32, HAUS7, CERS4, CD109, WNT1, ESF1, GNRHR, ABHD10, COL14A1, RBMX2, TAGLN2, H2AZ1, NUSAP1, ZFHX4, MX1, RNF34, LSR, SLC38A3, PHF20L1, H2AP, STARD7, PCNX2, DEPDC1, VNN1, GPHRB, CRISP2, IFI16, SMPD2, LSM12, NALF1, GSDMB, VPS16, KLK12, ACSM1, TMEM100, AURKA, DHRS12, PDXK, LY6G6C, GOLGA8A, TRPM3, KIF2C, DESI2, PLD2, MSN, TWIST1, NSD3, CENPN, PTPRD, NEMP1, PPP1R12C, MKI67, SLC18A2, ARHGAP6, GHR, CYP3A7, BCAP31, PYROXD1, NUP62CL, TMEM43, RHBG, FTL, PBK, PLAGL1, C5orf15, ENOX1, RGS12, AK2, DNMT1, SIPA1L1, PRPS1, PIP5K1B, INTS7, TOR1B, DTL, ARHGAP8, DEPDC1B, ARHGEF12, BUB1B, IRF7, IFI30, SULT1E1, APOL1, MICB, GALNT2, ZZZ3, CRYM, CCNB2, KRT4, CCT3, FOXF2, GUSB, BIRC5, MMP9, CTSL, TYROBP, CDK11A, GYPA, IL1RN, UBD, LRRFIP1, PTPRF, NDRG4, FANCG, EPHB6, NUAK2, SNRPN, LYPD1, CEP55, KNTC1, ZNF415, PREX2, RFC3, ITPR3, FHIT, SLC6A8, AVPR1B, HLA-F, AHCTF1, HSP90B1, REC8, STYK1, CXCL9, IDO1
